Paper: PMC4230926
Source: Rummagene, which extracts columns of genes from supplementary tables. Genes are given as human symbols even where the study used another organism, and not in the table's order.

Column: pone.0111153.s001.docx-5-Genes
Caption: of 98.84% or better based on concordance with SNP array data (Table S1 in **File S1**)  Supplementary Materials and Methods, along with Supplementary Figures S1 to S4 and Supplementary Tables S1 to S3, S7, S13 and S15 and references cited in the Supplementary materials and method section. Figure S1 in File S1: Copy number patterns and structural variants identified in all 15 tumors sequenced. Figure S2 in File S1: Extension heatmap of recurrent BRAF and NRAS mutations as well as truncation mutations in selected tumors suppressor, protein phosphatase and chromatin remodeling genes. The mutual exclusion and co-occurrence of common recurrent drivers and truncation mutations are shown in the 96 extension cases. Three melanoma cases harbored both BRAF and NRAS mutations. Figure S3 in File S1: Density plots of variants to estimate the purity of the four metastases for each patient MEL167 and MEL174. Both the density plots and the Scatter plots were used for purity estimation of the metastases samples. Figure S4 in File S1: Flowchart showing the detailed overview of the analysis steps and the pipeline used for the analysis. Table S1 in File S1: WGS haploid coverage and SNP array concordance. Haploid and diploid coverage estimates are given for 15 whole-genome sequenced samples. Haploid coverage is calculated as the amount of non-redundant mapped read bases divided by the haploid size of the human genome. Diploid coverage is estimated from the fraction of heterozygous SNPs from high-density SNP array data that were present in SAMtools raw (unfiltered) or filtered SNP calls. Table S2 in File S1: Capture validation coverage. Custom capture validation coverage of putative somatic mutations is reported for the 13 cases in which such data were generated. Shown are the fraction of bases targeted that were covered >1x,>10x, and >20x in each sample. Table S3 in File S1: Tier 1–3 somatic SNVs predicted and validation rate. Numbers of validated somatic SNVs in tiers 1, 2, and 3 are shown for the 13 cases having both whole genome sequence data and custom capture validation. Table S7 in File S1: Dinucleotide polymorphisms (DNP) in 13 WGS cases. Table S13 in File S1: Purity estimation of the multi-metastases samples MEL167 and MEL174 using the density plots. Table S15 in FileS1: Comparison of the number of Tier1 SNVs in the TCGA melanoma dataset to the number of SNVs in the WGS dataset.(DOCX)  Click here for additional data file
Genes (53): ASXL3 ATM BRAF CDK2 CDKN1A CDKN2A EGFR EPHA3 EPHA7 FGFR1 FGFR4 GRIN2A GRIN2B GRIN3A GRM1 GRM3 GRM6 GRM7 GRM8 HNF4G JAK1 JAK3 KIT MAP2K4 MAP2K5 MAP3K1 MAP3K14 MAP3K4 MAP3K5 MAP3K7 MAP3K9 MAP4K2 MAPK10 MAPK4 MAPK7 MDM2 NRAS PDGFRB PIK3C2A PIK3C2B PIK3C2G PIK3C3 PIK3CA PIK3CG PIK3R5 PIK3R6 PTPRT RB1 STAT1 STAT5A STAT6 TP53 ZNF831
